Paper: PMC9682502
Source: Rummagene, which extracts columns of genes from supplementary tables. Genes are given as human symbols even where the study used another organism, and not in the table's order.

Column: ijmsv19p1888.nxml--Gene
Caption: repository STRING, we constructed functional interaction between ferroptosis proteins (Fig. 4A). Our network demonstrated 4**2**  Clusters and subnetwork of PPI with a high combined score among the ferroptosis-related DEGsCPSLC11A2SLC40A1TFRCFTH1FTLSTEAP3SLC39A14SLC39A8HMOX1MAP1LC3BMAP1LC3AMAP1LC3CACSL1ACSL3ACSL5ACSL4ACSL6
Genes (18): MAP1LC3A, STEAP3, MAP1LC3C, SLC39A14, MAP1LC3B, TFRC, ACSL3, SLC39A8, ACSL6, ACSL1, HMOX1, ACSL5, FTH1, ACSL4, FTL, SLC40A1, SLC11A2, CP
